Paper: PMC12419052
Gene lists read by software from the paper's tables and supplementary files (Rummagene). Names were converted to human gene symbols, whatever the organism studied; row order is not kept.

Column: tjmed-55-04-1014.nxml-Table_4-Genes
Genes (8): CXCL1, CXCL2, DUSP1, GCLC, ICAM1, KIT, PRKAA2, PTGS2

Column: tjmed-55-04-1014.nxml-Table_5-Target_genes
Genes (6): CXCL1, CXCL2, DUSP1, ICAM1, KIT, PTGS2
